Source: Rummagene, which extracts columns of genes from supplementary tables. Genes are given as human symbols even where the study used another organism, and not in the table's order.

Genes (6): SCGB1A1, IL6, TNF, MUC1, SFTPD, AGER
Column: 12936_2024_Article_5142.nxml-Table_6-A_Plasma_PfHRP2_and_biomarkers_on_admission; 12936_2024_Article_5142.nxml-Table_7-Variables

Paper: PMC11515577
